Paper: PMC2682794
Source: Rummagene, which extracts columns of genes from supplementary tables. Genes are given as human symbols even where the study used another organism, and not in the table's order.

Column: 1423-0127-16-42.nxml--Unnamed_0; 1423-0127-16-42.nxml--Gene_ids
Caption: preexisting pseudo splice sites consistent with the proposal that introns contain splicing inhibitory sequences [6**2**]  List of SNPs in HNPCC genes predicted by PupaSuiteMLH1MSH2MSH6PMS1PMS2
Genes (5): PMS1, MLH1, MSH6, MSH2, PMS2
